Paper: PMC12772027
Gene lists read by software from the paper's tables and supplementary files (Rummagene). Names were converted to human gene symbols, whatever the organism studied; row order is not kept.

Column: 40001_2025_Article_3583.nxml--Gene_name
Genes (8): AFP GLI1 AXIN2 DLK1 HES1 NANOG EPCAM KRT19
